Gene lists read by software from the paper's tables and supplementary files (Rummagene). Names were converted to human gene symbols, whatever the organism studied; row order is not kept.

Genes (22): MOCS3, AKAP19, SAXO6, PRKAR1A, PPP1R16B, TAB2, CDC7, MYO1C, KHNYN, ZNF200, CCDC169, DEK, KHDC4, SAYSD1, SIVA1, HPX, ACE, APBA2, UBALD2, NIN, GPR34, CCDC6
Column: 1743-422X-7-262.nxml--Unnamed_5
Caption: Ectopic expression of EBNA1 has been shown to regulate several cellular genes, including NOX**2**  EBNA1 binding sites close to RefSeq genesMIR761CDC7KIAA0907CCDC6HPXMDM1MGC14436C13orf38NINKHNYNSIVA1APBA2ZNF200FAM100BMYO1CACEPRKAR1AC2orf88MOCS3PPP1R16BLOC284900MIR1324DEKMAP3K7IP2C6orf64GPR34

Paper: PMC2964674
